Source: Rummagene, which extracts columns of genes from supplementary tables. Genes are given as human symbols even where the study used another organism, and not in the table's order.

Genes (13): XPC, FASLG, ERCC1, MSH3, ERCC4, MLH1, CASP3, FAS, EXO1, ERCC2, MSH2, TP53, GSTP1
Column: cancers-15-01759.nxml--SNV

Paper: PMC10046479
